Paper: PMC10590981 (part 4 of 4)
Source: Rummagene, which extracts columns of genes from supplementary tables. Genes are given as human symbols even where the study used another organism, and not in the table's order.

Column: mmc5.xlsx-C2_amplified-12q15
Caption: Multimedia component 5
Genes (8): BEST3 CCT2 CPSF6 FRS2 LRRC10 LYZ RAB3IP YEATS4

Column: mmc5.xlsx-C2_amplified-19q12
Caption: Multimedia component 5
Genes (5): C19orf12 CCNE1 PLEKHF1 POP4 URI1

Column: mmc5.xlsx-C2_amplified-1p34_2
Caption: Multimedia component 5
Genes (12): BMP8B CAP1 HEYL HPCAL4 MFSD2A MYCL NT5C1A OXCT2 PABPC4 PPIE PPT1 TRIT1

Column: mmc5.xlsx-C2_amplified-17q11_2
Caption: Multimedia component 5
Genes (11): ABHD15 ANKRD13B CRYBA1 GIT1 MYO18A NUFIP2 PHF12 PIPOX SEZ6 TAOK1 TP53I13

Column: mmc5.xlsx-C2_amplified-7p21_1
Caption: Multimedia component 5
Genes (10): AGR2 AGR3 AHR ANKMY2 BZW2 CRPPA LRRC72 SNX13 SOSTDC1 TSPAN13

Column: mmc5.xlsx-C2_amplified-19q13_13
Caption: Multimedia component 5
Genes (16): C19orf33 CATSPERG DPF1 GGN KCNK6 PPP1R14A PSMD8 RASGRP4 SIPA1L3 SPINT2 SPRED3 TSLIG3C WDR87 YIF1B ZNF573 ZNF607

Column: mmc5.xlsx-C2_amplified-16p13_2
Caption: Multimedia component 5
Genes (6): ABAT CARHSP1 HAPSTR1 PMM2 TMEM186 USP7

Column: mmc5.xlsx-C2_amplified-1q24_3
Caption: Multimedia component 5
Genes (9): C1orf105 DNM3 FASLG METTL13 MYOC PIGC PRRC2C SUCO VAMP4

Column: mmc5.xlsx-C2_amplified-7p11_2
Caption: Multimedia component 5
Genes (5): EGFR LANCL2 SEC61G VOPP1 VSTM2A

Column: mmc5.xlsx-C2_amplified-20q13_12
Caption: Multimedia component 5
Genes (39): ADA CCN5 DBNDD2 FITM2 GDAP1L1 GTSF1L HNF4A IFT52 JPH2 KCNK15 KCNS1 L3MBTL1 MATN4 MYBL2 OSER1 PABPC1L PI3 PIGT PKIG R3HDML RBPJL RIMS4 SDC4 SEMG1 SEMG2 SERINC3 SGK2 SLPI SRSF6 STK4 SYS1 TOMM34 TOX2 TP53TG5 TTPAL WFDC12 WFDC2 WFDC5 YWHAB

Column: mmc5.xlsx-C2_amplified-11q14_1
Caption: Multimedia component 5
Genes (25): AAMDC ACER3 ALG8 AQP11 B3GNT6 CAPN5 CLNS1A EMSY GAB2 GDPD4 INTS4 KCTD14 KCTD21 LRRC32 MYO7A NARS2 NDUFC2 NDUFC2-KCTD14 OMP PAK1 RSF1 TENM4 THRSP TSKU USP35

Column: mmc5.xlsx-C2_amplified-4q13_3
Caption: Multimedia component 5
Genes (11): ADAMTS3 AFM AFP ALB ANKRD17 COX18 CXCL1 CXCL6 CXCL8 PF4V1 RASSF6

Column: mmc5.xlsx-C2_amplified-6p23
Caption: Multimedia component 5
Genes (18): ATXN1 CAP2 CD83 DTNBP1 FAM8A1 GFOD1 GMPR JARID2 MCUR1 MYLIP NOL7 NUP153 PHACTR1 RANBP9 RBM24 RNF182 SIRT5 TBC1D7

Column: mmc5.xlsx-C2_amplified-22q11_23
Caption: Multimedia component 5
Genes (16): ASPHD2 CRYBA4 CRYBB1 CRYBB2 CRYBB3 GRK3 HPS4 KIAA1671 LHFPL7 MYO18B PIWIL3 SEZ6L SGSM1 SRRD TFIP11 TPST2

Column: mmc5.xlsx-C2_amplified-19q13_42
Caption: Multimedia component 5
Genes (199): AURKC BRSK1 C19orf18 CACNG6 CACNG7 CACNG8 CCDC106 CDC42EP5 CNOT3 COX6B2 DNAAF3 DPRX DUXA EPN1 EPS8L1 ERVV-1 ERVV-2 FCAR FIZ1 FPR1 FPR2 FPR3 GALP GARIN5B GP6 HSPBP1 IL11 ISOC2 KIR2DL1 KIR2DL3 KIR2DL4 KIR2DS4 KIR3DL1 KIR3DL2 KIR3DL3 KMT5C LAIR1 LAIR2 LENG1 LENG8 LENG9 LILRA1 LILRA2 LILRA3 LILRA4 LILRA5 LILRA6 LILRB1 LILRB2 LILRB3 LILRB4 LILRB5 MBOAT7 MYADM NAT14 NCR1 NDUFA3 NLRP11 NLRP12 NLRP13 NLRP2 NLRP4 NLRP5 NLRP7 NLRP8 NLRP9 OSCAR PEG3 PPP1R12C PPP2R1A PPP6R1 PRKCG PRPF31 PTPRH RDH13 RFPL4A RPL28 RPS9 SBK2 SBK3 SHISA7 SSC5D SYT5 TARM1 TFPT TMC4 TMEM150B TMEM190 TMEM238 TMEM86B TNNI3 TNNT1 TSEN34 TTYH1 U2AF2 UBE2S USP29 VN1R1 VN1R2 VN1R4 VSTM1 ZFP28 ZIK1 ZIM2 ZIM3 ZNF134 ZNF135 ZNF154 ZNF160 ZNF17 ZNF211 ZNF256 ZNF264 ZNF274 ZNF28 ZNF304 ZNF320 ZNF329 ZNF331 ZNF347 ZNF350 ZNF415 ZNF416 ZNF417 ZNF418 ZNF419 ZNF432 ZNF444 ZNF460 ZNF468 ZNF470 ZNF471 ZNF480 ZNF524 ZNF525 ZNF528 ZNF530 ZNF534 ZNF543 ZNF544 ZNF547 ZNF548 ZNF549 ZNF550 ZNF551 ZNF552 ZNF577 ZNF578 ZNF579 ZNF580 ZNF581 ZNF582 ZNF583 ZNF586 ZNF587 ZNF587B ZNF600 ZNF606 ZNF610 ZNF611 ZNF613 ZNF614 ZNF615 ZNF616 ZNF628 ZNF649 ZNF665 ZNF667 ZNF671 ZNF677 ZNF701 ZNF71 ZNF749 ZNF761 ZNF765 ZNF766 ZNF772 ZNF773 ZNF776 ZNF784 ZNF787 ZNF805 ZNF808 ZNF813 ZNF814 ZNF816 ZNF816-ZNF321P ZNF83 ZNF835 ZNF836 ZNF841 ZNF845 ZNF865 ZNF880 ZSCAN1 ZSCAN18 ZSCAN4 ZSCAN5A ZSCAN5B

Column: mmc5.xlsx-C2_amplified-2q24_2
Caption: Multimedia component 5
Genes (21): BAZ2B CD302 DAPL1 DPP4 FAP FIGN GCA GCG IFIH1 ITGB6 KCNH7 LY75 LY75-CD302 PLA2R1 PSMD14 RBMS1 SLC4A10 TANC1 TANK TBR1 WDSUB1

Column: mmc5.xlsx-C2_amplified-2p25_3
Caption: Multimedia component 5
Genes (34): ACP1 ADAM17 ADI1 ALKAL2 ALLC ASAP2 CMPK2 COLEC11 CPSF3 CYS1 EIPR1 FAM110C GRHL1 IAH1 ID2 ITGB1BP1 KIDINS220 KLF11 MBOAT2 MYT1L PXDN RNASEH1 RNF144A RPS7 RRM2 RSAD2 SH3YL1 SNTG2 SOX11 TAF1B TMEM18 TPO TRAPPC12 YWHAQ

Column: mmc5.xlsx-C2_amplified-3p11_1
Caption: Multimedia component 5
Genes (8): C3orf38 CADM2 CGGBP1 CHMP2B HTR1F POU1F1 VGLL3 ZNF654

Column: mmc5.xlsx-C2_amplified-5p15_33
Caption: Multimedia component 5
Genes (47): ADAMTS16 ADCY2 AHRR ANKRD33B ATPSCKMT BRD9 CCDC127 CCT5 CEP72 CFAP90 CLPTM1L CMBL CTNND2 DAP DNAH5 EXOC3 FASTKD3 ICE1 IRX1 IRX2 IRX4 LPCAT1 LRRC14B MED10 MRPL36 MTRR NDUFS6 NKD2 NSUN2 PDCD6 PLEKHG4B ROPN1L SDHA SEMA5A SLC12A7 SLC6A18 SLC6A19 SLC6A3 SLC9A3 SRD5A1 TAS2R1 TENT4A TERT TPPP TRIP13 UBE2QL1 ZDHHC11

Column: mmc5.xlsx-C2_amplified-3q26_33
Caption: Multimedia component 5
Genes (177): ABCC5 ABCF3 ACAP2 ACTL6A ACTRT3 ADIPOQ AHSG ALG3 AP2M1 APOD ATP11B ATP13A3 ATP13A4 ATP13A5 B3GNT5 BCHE BCL6 BDH1 C3orf70 CAMK2N2 CCDC39 CCDC50 CEP19 CHRD CLCN2 CLDN1 CLDN11 CLDN16 CPN2 CRYGS DCUN1D1 DGKG DLG1 DNAJB11 DNAJC19 DRC9 DVL3 DYNLT2B ECE2 ECT2 EHHADH EIF2B5 EIF4A2 EIF4G1 EIF5A2 EPHB3 ETV5 FAM131A FAM43A FBXO45 FETUB FGF12 FNDC3B FXR1 FYTTD1 GHSR GMNC GNB4 GOLIM4 GP5 GPR160 HES1 HRG HTR3C HTR3D HTR3E IGF2BP2 IL1RAP KCNMB2 KCNMB3 KLHL24 KLHL6 KNG1 LAMP3 LIPH LMLN LPP LRCH3 LRRC15 LRRC31 LRRC34 LRRIQ4 LSG1 MAGEF1 MAP3K13 MAP6D1 MASP1 MB21D2 MCCC1 MCF2L2 MECOM MELTF MFN1 MRPL47 MUC20 MUC4 MYNN NAALADL2 NCBP2 NCEH1 NDUFB5 NLGN1 NRROS OPA1 OSTN P3H2 PAK2 PARL PCYT1A PDCD10 PEX5L PHC3 PIGX PIGZ PIK3CA PLAAT1 PLD1 POLR2H PPP1R2 PRKCI PSMD2 PYDC2 RFC4 RNF168 RPL22L1 RPL35A RPL39L RTP1 RTP2 RTP4 RUBCN SAMD7 SEC62 SENP2 SENP5 SERPINI1 SERPINI2 SI SKIL SLC2A2 SLC51A SLC7A14 SLITRK3 SMCO1 SOX2 SPATA16 SST ST6GAL1 TBCCD1 TBL1XR1 TFRC THPO TM4SF19 TMEM207 TMEM212 TMEM41A TMEM44 TNFSF10 TNIK TNK2 TP63 TPRG1 TRA2B TTC14 UBXN7 USP13 UTS2B VPS8 VWA5B2 WDR49 WDR53 XXYLT1 YEATS2 ZBBX ZDHHC19 ZMAT3 ZNF639

Column: mmc5.xlsx-C2_amplified-17q12_1
Caption: Multimedia component 5
Genes (21): ASIC2 C17orf75 CCL1 CCL11 CCL13 CCL2 CCL7 CCL8 CDK5R1 COPRS LRRC37B MYO1D PSMD11 RHBDL3 RHOT1 SPACA3 SUZ12 TMEM132E TMEM98 UTP6 ZNF207

Column: mmc5.xlsx-C2_amplified-3p25_3
Caption: Multimedia component 5
Genes (28): ARPC4 ARPC4-TTLL3 BRK1 BRPF1 CAMK1 CIDEC CPNE9 CRELD1 EMC3 FANCD2 FANCD2OS IL17RC IL17RE IRAK2 JAGN1 LHFPL4 MTMR14 OGG1 PRRT3 RAD18 RPUSD3 SETD5 SRGAP3 TADA3 TATDN2 THUMPD3 TTLL3 VHL

Column: mmc5.xlsx-C2_amplified-16q22_1
Caption: Multimedia component 5
Genes (165): AARS1 ACD ADAMTS18 ADAT1 AGRP AP1G1 ATMIN ATP6V0D1 ATXN1L B3GNT9 BCAR1 BEAN1 C16orf46 C16orf86 CA7 CALB2 CARMIL2 CBFB CDH1 CDH16 CDH3 CDH5 CDYL2 CENPN CENPT CES2 CES3 CES4A CFDP1 CHST4 CHST5 CHST6 CHTF8 CIAO2B CKLF CKLF-CMTM1 CLEC18A CLEC18B CLEC18C CLEC3A CMC2 CMTM1 CMTM2 CMTM3 CMTM4 CMTR2 CNTNAP4 COG4 COG8 CTCF CTRB1 CTRB2 CTRL CYB5B DDX19A DDX19B DDX28 DHODH DHX38 DPEP2 DPEP3 DUS2 DYNC1LI2 DYNLRB2 E2F4 EDC4 ELMO3 ENKD1 ESRP2 EXOC3L1 EXOSC6 FA2H FBXL8 FCSK FHOD1 GABARAPL2 GCSH GFOD2 GLG1 HAS3 HP HPR HSD11B2 HSF4 HYDIN IL34 IST1 KARS1 KCTD19 LCAT LDHD LRRC36 MAF MARVELD3 MATCAP1 MLKL MON1B MTSS2 NAE1 NFAT5 NFATC3 NIP7 NOB1 NOL3 NQO1 NRN1L NUDT7 NUTF2 PARD6A PDF PDP2 PDPR PHAF1 PHLPP2 PKD1L3 PLA2G15 PLEKHG4 PMFBP1 PRMT7 PSKH1 PSMB10 PSMD7 RANBP10 RFWD3 RIPOR1 RRAD SF3B3 SLC12A4 SLC7A6 SLC7A6OS SLC9A5 SMPD3 SNTB2 ST3GAL2 SYCE1L TANGO6 TAT TERB1 TERF2 TERF2IP THAP11 TK2 TMED6 TMEM170A TMEM208 TMEM231 TPPP3 TRADD TSNAXIP1 TXNL4B UTP4 VAC14 VAT1L VPS4A WDR59 WWOX WWP2 ZDHHC1 ZFHX3 ZFP1 ZFP90 ZNF19 ZNF23 ZNF821 ZNRF1

Column: mmc5.xlsx-C2_amplified-17p11_2
Caption: Multimedia component 5
Genes (25): AKAP10 ALDH3A1 ALDH3A2 B9D1 CDRT15L2 DHRS7B EPN2 GRAP GRAPL KCNJ12 KCNJ18 LGALS9B MAP2K3 MAPK7 MFAP4 NATD1 RNF112 SACK1G SLC47A1 SLC47A2 SLC5A10 SPECC1 TMEM11 ULK2 USP22

Column: mmc5.xlsx-Sheet5-ABHD4
Caption: Multimedia component 5
Genes (44): ANKRA2 APP BAIAP2 BLCAP CSRNP2 DEF6 DNTTIP2 EPHX1 EPS8L2 ERCC5 F2R FAM162A FBXW7 FOXO3 FUCA1 HSPA4L INHBB IP6K2 ISCU JUN KLK8 PLK2 PTPN14 RAB40C RAD51C RAD9A S100A10 SLC3A2 SLC7A11 SPHK1 ST14 TCHH TM4SF1 TNFSF9 TNNI1 TP63 TPD52L1 TRAF4 TRAFD1 TRIB3 TXNIP VAMP8 XPC ZMAT3

Column: mmc9.xlsx-Univariate_results-Unnamed_0
Caption: Multimedia component 9
Genes (913): A1CF ABCA10 ABCA12 ABCA4 ABCA6 ABCA9 ACE2 ACER2 ACOXL ACP6 ACSBG1 ACSM6 ACTBL2 ADAM19 ADAM23 ADAMTS14 ADAMTS19 ADCY7 ADH1A ADH6 ADH7 AIFM3 AKR1B10 AKR1C1 ALB ALDH3A1 ALOX12B AMTN AMZ1 ANKRD1 ANKUB1 ANPEP ANXA1 ANXA2 ANXA3 AOC2 APCDD1L APLN APOBEC3A AQP12A AQP12B AREG ARHGAP6 ARHGEF4 ARSI ARSJ ASB10 ASTL ATF7IP2 ATOH1 ATOH8 ATP1A4 ATP4A AVP AVPR1B AXL AZGP1 B3GAT1 B4GALNT1 B4GALNT2 BAAT BAIAP3 BAMBI BARX2 BBOX1 BCAS1 BCAT2 BEND5 BEST2 BHMT BMAL2 BMP3 BMPR1B BNC1 BPIFA2 BPIFB2 BRDT BRINP2 BTBD16 BTG2 BTG4 BTNL2 C11orf87 C1QC C1orf87 C20orf141 C20orf203 C2orf15 C2orf66 C5AR2 C6orf15 CA1 CA2 CA4 CAB39L CABP7 CACNB4 CACNG6 CACNG8 CALB2 CALML5 CAPN5 CAPN9 CARD18 CASP14 CASP5 CASQ1 CASR CAV1 CAV2 CCDC183 CCL15 CCL20 CCL24 CCL3 CCL7 CCL8 CCNI2 CCSER1 CD109 CD14 CD163L1 CD209 CD274 CD300C CD44 CD70 CDA CDC25B CDH16 CDH18 CDH23 CDH26 CDH3 CDHR1 CDK6 CDSN CEACAM19 CEACAM7 CECR2 CES1 CFAP44 CGB5 CGB8 CHAD CHIA CHST11 CHST15 CIMAP3 CLCF1 CLDN10 CLDN17 CLDN24 CLDN6 CLEC3A CLIC6 CMKLR1 CMKLR2 CNFN COL17A1 COL5A3 COL6A5 COL9A1 COLQ CORO6 CPA4 CPNE6 CRH CRNN CROT CRTAC1 CSF1R CSF2 CSF3 CTNND2 CTSC CTSE CTSH CTSV CXCL1 CXCL10 CXCL11 CXCL5 CXCL8 CYB5A CYP1A1 CYP1A2 CYP26B1 CYP2C8 CYP2C9 CYP2J2 CYP3A43 CYP3A5 CYP3A7 CYP4B1 CYP4F12 CYP4F2 CYP4F22 CYP4F8 DAB1 DACH2 DAW1 DCBLD2 DDN DEFB126 DEFB4A DEGS1 DEGS2 DGKK DHRS2 DHRS9 DLEC1 DLX1 DLX2 DPP10 DPP4 DPPA2 DSC1 DSC2 DSC3 DSCAM DSCAML1 DSE DSG1 DSG3 DSP DUSP2 DUSP7 ECM1 EGFR ELOVL4 EML6 EMP1 EMP3 EMX1 EMX2 ENKUR EPCIP EPGN ERBB4 EREG ERICH5 EVA1A EVPLL EVX1 F3 FABP3 FABP6 FABP7 FADS6 FAM167A FAM174B FAM20A FAM221A FAM3B FAM3D FAM78B FAT2 FAT3 FBLL1 FBP1 FBP2 FCAR FCGR2A FCGR3A FCRLB FGF5 FGFBP1 FGFBP2 FJX1 FLG FN1 FOLR3 FOXA1 FOXC2 FOXD1 FOXH1 FOXN4 FOXO6 FOXQ1 FREM1 FSIP2 FST FSTL3 FSTL4 FUT9 G0S2 GABRG3 GABRR3 GAL GAS2 GAST GATA3 GBP5 GBP6 GBX1 GBX2 GCNT3 GCNT4 GCNT7 GDF7 GDPD2 GFPT2 GGT6 GGTLC3 GHRH GHRHR GJB2 GKN1 GLIPR1 GLP1R GNB4 GNLY GOLT1A GPC2 GPC3 GPD1L GPLD1 GPR15LG GPR176 GPR37 GPR68 GPR84 GRAMD1B GRM3 GRM6 GSDMC GSTM1 GSTM2 GSTM5 GTF2IRD2 GUCA2A HAL HAVCR1 HBE1 HCN4 HEPHL1 HES2 HHIPL2 HID1 HKDC1 HMGA2 HMGCS2 HNF1B HOXB3 HPGD HPSE HRH3 HRK HS3ST3A1 HS3ST5 HS3ST6 HS6ST3 HSD17B2 HTR1D HTR3E HYCC1 IBSP ICA1 IDO1 IFITM10 IFITM3 IFNK IFT140 IGF2BP2 IGFBP6 IGFL2 IHH IL11 IL12RB2 IL13RA2 IL1R2 IL1RAP IL20RB IL22RA2 IL31RA IL36A IL36B IL36G IL36RN IL38 IL9R INHBA INSL4 INSM1 IPPK IRS4 ITLN1 IYD KANK4 KCNH4 KCNH6 KCNJ13 KCTD16 KEL KHDC1L KIF5C KLC3 KLF15 KLHDC7A KLK10 KLK11 KLK12 KLK13 KLK14 KLK3 KLK5 KLK6 KLK7 KLK8 KLK9 KPLCE KRT1 KRT12 KRT14 KRT16 KRT24 KRT31 KRT32 KRT34 KRT5 KRT6A KRT6B KRT6C KRT71 KRT72 KRT75 KRT78 KRT9 KRTAP5-10 KRTAP5-11 KRTAP5-7 KRTAP5-8 KRTAP5-9 KRTDAP KSR2 KYNU L1CAM LAIR2 LAMA1 LAMA3 LAMC2 LCE1E LCE3A LCE3D LCE3E LCN15 LDHAL6A LEAP2 LGALS7 LGALS9B LGALS9C LHX1 LILRA5 LILRA6 LIN28A LINGO2 LIPI LOC102724197 LONRF2 LPA LRFN2 LRRC38 LRRC4 LRRIQ4 LRRTM3 LRTM1 LUZP2 LYLDT1 LYNX1 LYPD6 MAGEB17 MAGEB2 MAGIX MALL MAMLD1 MAN1C1 MAP2 MAPT MCF2L MDGA2 ME1 MEFV MFAP3L MGAM MMEL1 MMP20 MMP3 MMP8 MMP9 MMRN2 MOGAT2 MRGPRD MRGPRX3 MROH2A MS4A15 MS4A5 MS4A8 MSMB MSN MT1A MT1X MT2A MTUS2 MUC13 MUC16 MUC2 MYBPC1 MYBPH MYCL MYCN MYH15 MYO18B MYO1B MYO7B MYOC MYRFL MYT1 MYZAP NBPF11 NCF2 NECAB2 NEFL NEIL1 NEUROD4 NHERF4 NLRP10 NOD2 NOX1 NPAP1 NPHS2 NPIPB15 NPSR1 NPTXR NPW NRG1 NRG2 NRXN1 NRXN3 NT5E NTSR1 NUAK2 NYAP2 OBP2A ODF4 OR13A1 OR5M11 OR6B3 OR9K2 OSBPL6 OSGIN1 OSMR OTOF OTOP3 OVGP1 P2RX2 PACRG PADI3 PAEP PAH PAPPA PAQR5 PCDHGC5 PCP2 PCP4L1 PCSK9 PDCD1LG2 PDE10A PDPN PDZK1 PDZK1IP1 PEG3 PGLYRP2 PGLYRP3 PGLYRP4 PGM5 PHGR1 PI16 PI3 PIGZ PIK3C2B PKIA PKP1 PLA2G2A PLA2G2F PLA2G4E PLAUR PLCD1 PLEKHH1 PLIN5 PLK2 PM20D1 PMEPA1 PNCK PNLIPRP3 POLR3G PPARG PPBP PPFIBP2 PPM1H PPM1N PPP1R14C PPP1R14D PPP1R3C PPP1R9A PPP2R2C PPP4R4 PRAP1 PRF1 PROKR1 PRR16 PRR36 PRSS56 PSCA PSD2 PTCHD1 PTGDR2 PTHLH PTPRR PTPRT PTPRZ1 PTTG2 PVALB RAB38 RAET1L RALGAPA2 RALGPS1 RAPSN RASL10A RASSF9 RBBP8NL RBFOX3 RBP1 REEP6 REG4 REN RFX8 RGS20 RHBG RHCG RHOD RHOU RHPN1 RIMS4 RLBP1 RNF128 RNF186 RNF222 ROPN1 ROS1 RPE65 RPRM RRAD RTL1 RXFP2 S100A10 S100A2 S100A3 S100A7 S100A7A S100A8 S100A9 SAA1 SAA2 SAMD9 SARM1 SBK1 SBSN SCEL SCN11A SCN5A SCNN1B SCNN1G SCUBE2 SDR16C5 SDR9C7 SELL SEMA6A SEMG2 SERPINB1 SERPINB10 SERPINB12 SERPINB13 SERPINB2 SERPINB3 SERPINB4 SERPINB7 SEZ6 SEZ6L SFN SFTPA2 SGK2 SH2D5 SH3GL3 SH3RF2 SHC4 SHH SHROOM1 SIGLEC1 SIGLEC12 SIGLEC15 SIRPA SLAMF9 SLC10A1 SLC10A2 SLC10A6 SLC13A5 SLC14A1 SLC15A5 SLC16A1 SLC18A3 SLC19A3 SLC26A5 SLC2A14 SLC35F3 SLC35F4 SLC36A2 SLC38A4 SLC38A5 SLC39A8 SLC47A1 SLC47A2 SLC4A9 SLC5A1 SLC5A7 SLC6A14 SLC6A15 SLC7A11 SLC7A13 SLC9A2 SLCO1B3 SMAD6 SMIM22 SMIM23 SNCG SNTG1 SNX31 SORL1 SOST SOSTDC1 SOX7 SOX9 SPAG6 SPANXC SPATA31E1 SPHK1 SPINK1 SPINK4 SPINK6 SPMIP8 SPP1 SPRR1B SPRR2A SPRR2B SPRR2D SPRR2E SPRR2F SPRR2G SPRR4 SPTA1 SPTSSB SRCIN1 SRMS SRXN1 SSH3 SST SSTR5 ST3GAL5 STAC2 STEAP1B STK32A STRIP2 STX19 SULF2 SULT1A2 SULT1C2 SULT1E1 SULT2A1 SULT2B1 SYNPR SYT12 SYT8 SYT9 SYTL5 TAC3 TBX1 TBX2 TBX3 TCHH TCHHL1 TEAD4 TEKT5 TENM2 TENM3 TESC TFAP2B TFF2 TFPI2 TGFB2 TGFBI TGFBR3 TGM1 TGM3 TH TKTL1 TLE2 TLL1 TLL2 TLR6 TLX1 TM4SF1 TM4SF19 TM4SF4 TMC7 TMEM150B TMEM178A TMEM178B TMEM239 TMEM45A TMEM63C TMEM97 TMPRSS11A TMPRSS11B TMPRSS11D TMPRSS11F TMPRSS2 TMT1A TNC TNFAIP2 TNFSF9 TNIP3 TNNI2 TNNT3 TOX2 TOX3 TPPP2 TRAK1 TREM1 TREML4 TRIM63 TRIML2 TSGA10IP TSPAN7 TSPAN8 TTC23L TTC6 TTLL3 TTR TUBAL3 TUBB6 TYMP UCHL1 UCP1 UGT1A1 UGT2A3 UGT2B11 UGT2B15 UGT2B28 UGT2B4 UGT2B7 UNC13C UPK1A UPK2 UPK3A VEGFC VIPR1 VNN1 VSIG2 VSIG8 VSNL1 VSTM1 VSTM2A VSTM2L VWA5B1 VWC2L WFDC10A WFDC12 WFDC13 WNT11 WNT3A WSCD2 XDH XKR7 ZBED2 ZBTB8B ZFHX2 ZFP42 ZNF253 ZNF334 ZNF385B ZNF43 ZNF432 ZNF439 ZNF44 ZNF440 ZNF443 ZNF486 ZNF493 ZNF552 ZNF626 ZNF66 ZNF662 ZNF681 ZNF682 ZNF737 ZNF888 ZNF90 ZNF91 ZP4 ZPBP2 ZPLD1 ZSCAN1 ZSCAN4

Column: mmc3.xlsx-Sheet1-Genes
Caption: Multimedia component 3
Genes (23): ABHD4 ANKRA2 BAIAP2 BLCAP DNTTIP2 ERCC5 F2R FAM162A FBXW7 FUCA1 HSPA4L IP6K2 JUN KLK8 PTPN14 RAD9A S100A10 SPHK1 TCHH TM4SF1 TPD52L1 TRAFD1 TRIB3

Column: mmc3.xlsx-Sheet1-Genes_1
Caption: Multimedia component 3
Genes (22): APP CSRNP2 DEF6 EPHX1 EPS8L2 FOXO3 INHBB ISCU PLK2 RAB40C RAD51C SLC3A2 SLC7A11 ST14 TNFSF9 TNNI1 TP63 TRAF4 TXNIP VAMP8 XPC ZMAT3
